Paper: PMC7427383
Source: Rummagene, which extracts columns of genes from supplementary tables. Genes are given as human symbols even where the study used another organism, and not in the table's order.

Column: rccm.202003-0510OC_rhodes_supplementary_tables.xlsx-Supp_T3-Supplementary_Table_3_-_507_RNAs_associated_with_PAH
Caption: Author disclosures
Genes (399): CSNK2A2, BROX, PREP, TRIP10, ZNF132, ZNF397, MAP2K4, ZNF33A, SNW1, MBTD1, ZNF486, HLTF, CREBRF, ZNF121, VPS37A, RMP64, ZNF254, TRPC1, MAP3K7CL, TWF1, SCFD2, MMP28, ZNF224, CYP2R1, DOCK11, INTS10, PANK4, TJP1, ATF2, UBR1, ORC4, GPR37L1, DIP2B, PGS1, ZNF585A, TANK, NOPCHAP1, BCLAF1, PMS1, ALPK2, RIC8B, PPA2, CCNG1, EHBP1L1, TRIM65, ATP10B, KRIT1, RBPJ, GLT8D1, TNPO1, ZNF354B, PRXL2A, ARFGAP3, FNTA, TCP1, KLHL28, ZNF91, ERFE, KRABD5, PARG, ZNF160, ENKUR, OR1A1, ODR4, RALA, CSNK2A1, RSBN1L, TEX10, SYNJ2BP, CWF19L2, NGLY1, CHPF, MBD1, APBB1, HSF2, TUBE1, SIRT1, TXNDC11, HIP1R, RIMKLB, ARHGAP1, GATA3, ZNF28, NDC1, INPP5A, MT-ND1, DNAJC2, GPR15, TMEM68, MTERF1, DEF6, ZNF549, RASA2, C22orf39, ZNF589, TOPORS, ZNF382, PTPRC, GPBP1, RNF26, GTF2H1, ZNF606, SAMTOR, ZMYM1, GGNBP2, NF2, ZFP36L2, ZNF680, DNPH1, CCNB1IP1, FBLN2, BACE1, ZBTB8B, RANBP2, EIF4A2, PPWD1, SLAIN2, TTC17, PWWP2A, CRLF3, ZNF432, DICER1, SRSF8, CASD1, GADL1, PTEN, ZNF417, SF3B1, PEX1, WRN, BET1, ALG10, ETS2, DDX17, ENPP6, VPS37B, RNASEL, SCYL3, MARK2, RIF1, LRCH1, ZNF264, NOM1, TECPR1, THAP2, MLH3, PIGU, SLC13A4, CPT1A, NR1D2, SMARCD2, ZNF841, GNL3L, TXK, OSBPL2, GRAP2, UHRF2, DDX47, BBX, ZNF638, OR6Y1, ENTR1, ZNF548, ABHD2, MED13, NEK7, NUP107, SETX, GOLGA4, RIOX2, PEX13, PCF11, KATNBL1, OR1I1, OPA1, EXOSC10, DHX15, ZNF528, ZBTB41, WAPL, ZNF211, TSR1, SLC38A1, TRUB1, ZBTB10, TNFSF4, CEPT1, MFF, ACAP2, PTTG2, ZNF24, KDM1A, XRCC5, RSRC2, KAT8, CCDC18, MIGA1, PLCG1, PSME3, MEFV, EIF4G1, ZNF350, MEPCE, TMED4, TMEM154, IL6ST, ZNF485, TYW3, PPP2R2D, STAU2, DNAJB4, DDB1, ZNF273, L3MBTL3, SEC23A, XPC, ITGA6, STAT5A, EPC2, TMEM220, TMEM41B, TENT2, MINPP1, TAF6L, ZNF765, TLR5, ZNF329, CCND3, IFT46, ALG8, CAMKMT, MPV17L, PTPN14, HECTD1, ARRDC3, TRABD2A, MALT1, STAG2, TMEM65, CHD9, ATM, RBM27, NDUFB10, ACAA2, ANKRD34A, ZNF880, ZNF649, CSE1L, ZNF268, SIKE1, ZNF790, MAP4, B4GAT1, SP3, ARHGAP12, UBE2D3, SHOC2, GIN1, ANGEL2, PRKD3, ZGRF1, BRAP, AVL9, GPRASP1, NDUFV3, PPP1R2, ZFAND1, ZNF233, PTGR1, ZNF627, ZDHHC6, TSLIG2, HDAC6, ZNF426, RYK, LIN52, NPIPB4, PTAR1, HOMER1, PPP2R5E, HAP1, PABPC1, ZNF283, HIF1A, RESF1, ATG12, ZNF587B, DENND4C, GPAM, CYTIP, UFM1, COG8, MBTPS2, FRRS1L, SAMD8, UPF2, ZNF845, CCDC186, KLF10, TSHZ3, MIA2, HELQ, CLTC, DLG1, USP8, C4BPB, VPS39, ZBTB14, ZNF322, ZNF506, NRG1, CEP295, SMAD5, CDA, TTF1, ZNF320, STK38L, THAP5, BEND2, SESN1, ZNF829, TCAIM, AMN1, TRMT11, CEP350, NIBAN1, MIA3, CHP1, NAA35, ZNF737, ZNF304, CTPS2, SLC16A10, NACC1, SLC25A16, PCBP1, XKRX, PPIG, HSPD1, TMTC3, RBM5, SENP7, ZNF418, CEP290, FAN1, EZH1, FAM20C, RC3H2, CARNMT1, ZC3H11A, ARHGAP5, CNOT7, ZNF763, MFAP3, POTEI, CEP120, ZNF141, ZCCHC7, TPR, ZNF577, FSTL1, SASH1, TMX2, SRSF10, ZNF257, UBE4A, HLX, PARP8, HACD4, AP1AR, RLIM, SOCS7, BTAF1, FBXL4, WFDC1, AMD1, ZNF30, DCAF7, DENND6A, GOLGA2, RLIG1, LEMD3, EPHX2, ZNF525, ATXN1, OXNAD1, GGTA1, SNRK, ZNF816, ZBTB35, DMAC2L, CEP85L, ZNF235, CCAR1, SMIM8, NEMF, NCK2, ATF6, ZNF430

Column: rccm.202003-0510OC_rhodes_supplementary_tables.xlsx-Supp_T3-Unnamed_1
Caption: Author disclosures
Genes (399): TRUB1, CEP290, PEX13, WFDC1, ARRDC3, ZNF816, MAP2K4, SNW1, PPWD1, DCAF7, ZNF329, ZNF382, STAG2, PARP8, CSNK2A1, RBPJ, ZNF264, SIKE1, NRG1, TECPR1, DIP2B, PTAR1, BCLAF1, GGTA1, CCDC18, MARK2, SRSF8, CHPF, XKRX, MALT1, ETS2, OSBPL2, HACD4, ZNF525, BRAP, TCAIM, ZNF350, PPP1R2, ZCCHC7, ZNF426, GPR15, ZNF486, ZNF33A, ARFGAP3, MBTD1, RBM5, TPR, RNF26, DNAJB4, TSR1, MINPP1, ACAP2, HDAC6, NPIPB4, TOPORS, SOCS7, SMAD5, ZNF121, ZBTB35, ZNF235, MIA2, GGNBP2, DDX17, KLHL28, GATA3, DLG1, DICER1, SF3B1, FAN1, TAF6L, SMIM8, ZNF723, RSRC2, EIF4G1, HOMER1, DOCK11, SMARCD2, RC3H2, L3MBTL3, SP3, GTF2H1, NF2, IL6ST, CEPT1, CCAR1, TMEM220, TUBE1, ZNF132, ZNF585A, PTTG2, ZNF548, ZNF763, ZNF160, SCFD2, NEK7, CLTC, TMEM68, UBR1, ZNF485, BTAF1, CYTIP, TXK, EPC2, ENPP6, TRABD2A, PGS1, HSPD1, ZNF322, NIBAN1, UPF2, MBTPS2, EXOSC10, TNFSF4, RASA2, ANGEL2, PPA2, MIA3, SAMTOR, PTGR1, GPRASP1, ZNF268, CSNK2A2, GLT8D1, EIF4A2, ZNF233, MED13, GPBP1, ATG12, SLAIN2, TRPC1, MAP4, CCNB1IP1, USP8, ZNF91, MBD1, ZGRF1, TNPO1, ZNF841, SIRT1, TWF1, TMED4, PCBP1, OXNAD1, KRIT1, ZNF829, MEPCE, LIN52, FRRS1L, ALG8, GADL1, SLC38A1, AMN1, ZNF680, CASD1, VPS37A, PTPN14, SENP7, PTPRC, NDUFV3, TRIP10, CPT1A, ZNF638, AP1AR, HELQ, KRABD5, ZNF320, CAMKMT, LEMD3, BBX, ZBTB14, NDUFB10, PPP2R5E, TANK, RIF1, ZNF273, TJP1, PIGU, ARHGAP12, ATF6, BACE1, OR1A1, ZNF283, ABHD2, TMEM154, ALPK2, CSE1L, ZNF627, DNAJC2, SRSF10, MTERF1, CYP2R1, ZNF577, CREBRF, WRN, ZNF30, STK38L, CEP295, TMTC3, UBE4A, PRXL2A, ITGA6, TMX2, BET1, MAP3K7CL, GNL3L, TXNDC11, PMS1, RNASEL, APBB1, CEP120, NACC1, DEF6, ZNF430, ZC3H11A, ZDHHC6, PREP, NGLY1, ZNF257, SEC23A, TMEM41B, ATXN1, DHX15, NEMF, ZNF24, PPIG, DENND6A, MPV17L, FAM20C, CRLF3, ZNF649, RLIG1, CCNG1, LRCH1, ACAA2, ZBTB10, CARNMT1, IFT46, KLF10, KDM1A, ZNF418, INPP5A, STAU2, SLC13A4, XPC, ZNF606, ZNF549, THAP5, INTS10, ZNF737, HIF1A, SHOC2, GIN1, TLR5, ENTR1, CHD9, SASH1, UFM1, EZH1, TRMT11, NAA35, ATP10B, ZNF528, UBE2D3, RLIM, SYNJ2BP, XRCC5, ANKRD34A, TENT2, CCDC186, ZBTB8B, ZNF587B, RIMKLB, CWF19L2, FNTA, MIGA1, RALA, PARG, CEP350, STAT5A, MEFV, GOLGA2, ZNF28, COG8, ZNF211, RYK, SAMD8, ENKUR, VPS37B, HLX, EPHX2, NOPCHAP1, GPR37L1, CDA, SLC25A16, ZNF254, RIC8B, TSLIG2, MFAP3, ZFAND1, NOM1, HAP1, WAPL, ZNF141, ARHGAP5, TMEM65, PLCG1, THAP2, GPAM, PEX1, ERFE, HLTF, RANBP2, VPS39, SLC16A10, CTPS2, PRKD3, SNRK, DNPH1, CHP1, TSHZ3, MMP28, ZBTB41, ZNF224, PPP2R2D, ZNF397, PANK4, TTF1, PSME3, TTC17, C22orf39, RBM27, BEND2, ORC4, ALG10, B4GAT1, DDX47, BROX, KAT8, HIP1R, ATM, PCF11, FSTL1, C4BPB, ODR4, PWWP2A, UHRF2, ZNF417, NUP107, ZNF790, OR6Y1, TRIM65, TYW3, ZNF304, ZMYM1, PABPC1, ATF2, HSF2, ZNF354B, RMP64, TCP1, DENND4C, OR1I1, RIOX2, ZNF765, AVL9, NDC1, CNOT7, NCK2, NR1D2, RSBN1L, KATNBL1, ZNF845, SCYL3, SESN1, ZNF432, ARHGAP1, CEP85L, SETX, AMD1, GOLGA4, FBLN2, PTEN, POTEI, DDB1, ZNF589, ZNF880, ZFP36L2, FBXL4, TEX10, MFF, ZNF506, GRAP2, OPA1, EHBP1L1, MLH3, RESF1, DMAC2L, CCND3, HECTD1

Column: rccm.202003-0510OC_rhodes_supplementary_tables.xlsx-Supp_T4-Gene
Caption: Author disclosures
Genes (7): SPAST, SMAD5, NRG1, CCND3, TRPC1, SESN1, FBLN2

Column: rccm.202003-0510OC_rhodes_supplementary_tables.xlsx-Supp_T5-Variable; rccm.202003-0510OC_rhodes_supplementary_tables.xlsx-Supp_T6-Unnamed_0
Caption: Author disclosures
Genes (14): ZFP36L2, MAP3K7CL, CCND3, ZNF763, B4GAT1, GGTA1, PRXL2A, CPT1A, TRIP10, ZNF132, CDA, TLR5, ZNF486, NRG1

Column: rccm.202003-0510OC_rhodes_supplementary_tables.xlsx-Supp_T7-Unnamed_0
Caption: Author disclosures
Genes (11): TPD52, RAPGEF2, EPDR1, RHOQ, MKLN1, MGAT5, PIAS1, LPAR6, SCD5, ZNF652, RALGPS2

Column: rccm.202003-0510OC_rhodes_supplementary_tables.xlsx-Supp_T8-Genes
Caption: Author disclosures
Genes (395): CEP350, RALA, SEC23A, HELQ, ZNF320, FRRS1L, ALG8, PPIG, GRAP2, TLR5, MFAP3, DNAJC2, RNF26, RSRC2, CPT1A, RBM27, PEX13, C4BPB, XRCC5, SCYL3, PCF11, IFT46, ZNF486, MPV17L, ZNF304, GOLGA4, ZNF737, SLC25A16, TUBE1, POTEI, RLIG1, NGLY1, ANKRD34A, C22orf39, ZBTB41, CYTIP, ACAA2, CEP120, RSBN1L, VPS37B, CCND3, MALT1, GPR15, SAMTOR, OR1A1, NEMF, OPA1, NR1D2, RYK, TSLIG2, INTS10, KAT8, ATG12, UBE2D3, GPR37L1, DMAC2L, ALPK2, GLT8D1, LIN52, ZNF211, TMEM65, SP3, CCDC18, ATM, ZNF627, NDC1, ZNF254, ATF2, TXK, AMD1, ZMYM1, CCAR1, BBX, SHOC2, MARK2, DNAJB4, ZNF418, ZNF28, TMEM154, OSBPL2, PLCG1, TMEM68, ABHD2, CEP85L, HIP1R, KLF10, ZNF606, BACE1, PGS1, ZNF33A, TRMT11, THAP5, TRPC1, TSR1, RIOX2, BTAF1, ZNF430, XKRX, ZNF528, SF3B1, CEP295, RLIM, WFDC1, ZNF577, TWF1, ZNF121, CASD1, OR6Y1, PPP1R2, ARFGAP3, MIA3, ZNF257, LEMD3, ANGEL2, ZNF397, TMEM41B, SNW1, TAF6L, ZNF235, MLH3, MAP4, GPBP1, ZNF485, SIKE1, ZNF816, NOPCHAP1, ZNF680, RBM5, HDAC6, KDM1A, ZNF506, SLC16A10, TTF1, IL6ST, TRIP10, SLC13A4, EIF4G1, ZNF233, AMN1, SCFD2, TRUB1, CHP1, ETS2, ZNF350, ZBTB35, GGTA1, HLTF, TYW3, RASA2, DOCK11, TTC17, HAP1, DDX17, ARHGAP5, ZNF841, CEP290, DHX15, TNFSF4, ATXN1, PSME3, DENND4C, ZNF765, MT-ND1, CSNK2A2, SRSF8, NOM1, GTF2H1, PMS1, SLAIN2, VPS39, GIN1, ZNF224, KLHL28, UHRF2, MAP2K4, ZGRF1, TCAIM, DDX47, SMIM8, FNTA, BCLAF1, DNPH1, CHPF, RANBP2, ODR4, FAN1, ZNF264, STK38L, NCK2, NACC1, TEX10, NIBAN1, ZDHHC6, ZNF268, KRIT1, CEPT1, TOPORS, AVL9, MIA2, TJP1, MEFV, EPHX2, KATNBL1, ZNF585A, SLC38A1, TENT2, NDUFV3, ERFE, THAP2, WAPL, XPC, TMTC3, ENTR1, PPP2R5E, STAG2, DDB1, ZNF432, SNRK, HIF1A, MBTD1, ZNF354B, CCNG1, ZBTB14, PRKD3, PPWD1, CSNK2A1, ZNF829, NDUFB10, PARP8, RBPJ, MINPP1, ZNF91, UBR1, NEK7, MBD1, BRAP, GATA3, FSTL1, EIF4A2, ZNF880, ZNF417, VPS37A, SOCS7, ZNF30, SIRT1, UFM1, TNPO1, CREBRF, SRSF10, RMP64, CAMKMT, CDA, UPF2, CSE1L, PIGU, PTAR1, ZNF548, HECTD1, SAMD8, ZNF382, MAP3K7CL, ZCCHC7, ZNF132, ZNF141, ZNF273, MBTPS2, MED13, OR1I1, USP8, DIP2B, ZNF587B, PTTG2, HACD4, OXNAD1, ZNF283, ENKUR, ZNF589, GOLGA2, BEND2, AP1AR, ARHGAP1, ITGA6, GADL1, GPAM, DCAF7, PTGR1, BET1, ZFP36L2, ARRDC3, RESF1, NAA35, DENND6A, ZNF160, HOMER1, ZNF322, ZBTB8B, TMX2, CNOT7, TMED4, ZNF24, HSF2, EZH1, NUP107, ZNF790, ACAP2, DLG1, PRXL2A, RIF1, TCP1, ARHGAP12, CYP2R1, CHD9, PTPRC, TPR, RNASEL, TRIM65, WRN, LRCH1, CARNMT1, DICER1, TANK, ZNF329, MFF, SMAD5, GGNBP2, RIC8B, EXOSC10, STAT5A, CLTC, ZNF549, PANK4, MIGA1, CWF19L2, B4GAT1, NF2, ZNF845, NPIPB4, SYNJ2BP, ZBTB10, MMP28, HLX, ZNF638, EHBP1L1, MEPCE, FBLN2, FBXL4, SASH1, ATP10B, EPC2, ORC4, ZNF426, MTERF1, PTPN14, PPP2R2D, ALG10, PARG, ZNF525, FAM20C, L3MBTL3, BROX, TECPR1, ZFAND1, RIMKLB, HSPD1, ATF6, PCBP1, PREP, STAU2, CTPS2, GNL3L, TXNDC11, COG8, INPP5A, PTEN, UBE4A, PWWP2A, GPRASP1, SESN1, CCNB1IP1, APBB1, PPA2, CRLF3, SETX, PEX1, SENP7, RC3H2, ENPP6, SMARCD2, ZC3H11A, ZNF649, ZNF763, TMEM220, DEF6, TSHZ3, NRG1

Column: rccm.202003-0510OC_rhodes_supplementary_tables.xlsx-Supp_T8-Unnamed_1
Caption: Author disclosures
Genes (394): ZNF304, PTEN, ZNF350, ENPP6, IL6ST, ALPK2, ZNF525, ZNF790, ENTR1, CCNG1, MINPP1, FAM20C, INPP5A, EZH1, CPT1A, ANKRD34A, SMARCD2, THAP2, MFF, CEP290, EHBP1L1, ZNF829, ZNF91, ZNF224, RIC8B, GPR15, FAN1, AVL9, ZNF577, RLIM, PGS1, STK38L, KLF10, AP1AR, ZNF235, GGTA1, SCYL3, RC3H2, MBD1, TXK, RBM5, LIN52, L3MBTL3, CSE1L, UPF2, ZNF549, TNFSF4, MIA2, MIA3, NRG1, GIN1, NOM1, BACE1, ITGA6, ENKUR, CCNB1IP1, DHX15, ZNF211, PPA2, TANK, OPA1, FBLN2, SESN1, GRAP2, SLAIN2, PARG, KAT8, ATG12, RIMKLB, ERFE, RIF1, CEPT1, PPWD1, UBE4A, EIF4A2, ZDHHC6, EXOSC10, NAA35, ZNF283, ZNF845, MEFV, ZNF589, HIP1R, DENND4C, ZCCHC7, C4BPB, GGNBP2, DEF6, CEP350, UHRF2, MIGA1, ZNF627, RIOX2, POTEI, DDX47, UBE2D3, OR6Y1, TNPO1, TWF1, SEC23A, PPP2R5E, TRIP10, GPRASP1, CCDC18, ZBTB8B, DNAJC2, RALA, CASD1, CARNMT1, GNL3L, ZNF486, ZGRF1, DNPH1, TUBE1, AMN1, APBB1, MTERF1, KDM1A, ZNF257, GADL1, MAP3K7CL, SASH1, ZNF121, ZNF329, ARHGAP12, ATP10B, SLC13A4, VPS37B, SLC16A10, PMS1, STAT5A, RLIG1, ATXN1, SF3B1, ZNF322, PARP8, BET1, TSHZ3, SENP7, HIF1A, ZNF354B, NIBAN1, SMAD5, SAMD8, ZNF132, BCLAF1, PRXL2A, PPIG, GTF2H1, CNOT7, DOCK11, ALG10, OR1I1, CEP295, ZBTB14, ZNF841, CDA, ETS2, CLTC, PTAR1, HAP1, ZNF506, ZNF426, HACD4, ZBTB41, NF2, PREP, CHP1, GPBP1, WFDC1, VPS39, DNAJB4, ZNF638, TMED4, TRIM65, PIGU, TCP1, NEMF, MAP2K4, BBX, FNTA, SETX, ATF2, DICER1, RNASEL, CYTIP, BROX, ZNF548, SRSF8, CWF19L2, MPV17L, CCAR1, GLT8D1, ZFAND1, MAP4, PRKD3, NDC1, SCFD2, ACAA2, STAG2, RBPJ, BEND2, SP3, ZNF30, ZBTB10, PEX13, EIF4G1, KRIT1, CHPF, MBTD1, OSBPL2, PWWP2A, CREBRF, PTPRC, HELQ, ZFP36L2, ZNF24, CYP2R1, ABHD2, FSTL1, EPHX2, RSBN1L, NPIPB4, GOLGA4, DENND6A, OXNAD1, TECPR1, ZNF320, ARHGAP1, USP8, RNF26, ZNF587B, SNRK, BRAP, TOPORS, ZNF28, ZNF737, NEK7, ZNF765, TMEM68, GATA3, HECTD1, ZNF382, ZNF485, PTPN14, PPP1R2, ZNF763, NR1D2, ZMYM1, CEP85L, DDX17, TRMT11, RESF1, NACC1, FRRS1L, ZNF264, ZNF141, ACAP2, GPAM, PPP2R2D, UBR1, CSNK2A2, ZNF273, WAPL, ZC3H11A, SOCS7, CTPS2, DMAC2L, THAP5, NDUFV3, ZNF585A, ZNF649, CAMKMT, TMTC3, SYNJ2BP, SNW1, ZNF606, SIRT1, ATM, HSF2, SHOC2, SMIM8, SIKE1, STAU2, MALT1, RANBP2, IFT46, TMEM220, PANK4, AMD1, PEX1, ZNF432, TSR1, B4GAT1, CEP120, MMP28, ZNF418, NDUFB10, DLG1, ZNF397, RASA2, TMEM41B, KATNBL1, RSRC2, GPR37L1, SLC38A1, NCK2, XKRX, ARHGAP5, ZNF268, INTS10, TPR, FBXL4, GOLGA2, ZNF254, HOMER1, TRPC1, MFAP3, ARFGAP3, PCBP1, RYK, BTAF1, LEMD3, HLX, TTC17, TRUB1, TTF1, CHD9, COG8, ORC4, HLTF, XPC, VPS37A, ZNF430, TXNDC11, PSME3, ATF6, ZNF160, DCAF7, MEPCE, LRCH1, CSNK2A1, KLHL28, PTTG2, TEX10, HSPD1, TMX2, ZNF417, RBM27, PLCG1, OR1A1, CRLF3, HDAC6, ZBTB35, SRSF10, ZNF680, NGLY1, ANGEL2, UFM1, CCND3, ZNF33A, TAF6L, TSLIG2, ARRDC3, DDB1, ZNF816, TMEM65, TENT2, ZNF880, MARK2, TMEM154, PTGR1, EPC2, NUP107, SLC25A16, MLH3, SAMTOR, ODR4, RMP64, ZNF528, MED13, PCF11, WRN, DIP2B, ZNF233, TLR5, XRCC5, NOPCHAP1, TYW3, TJP1, C22orf39, MBTPS2, ALG8, TCAIM

Column: rccm.202003-0510OC_rhodes_supplementary_tables.xlsx-Supp_T9-Genes; rccm.202003-0510OC_rhodes_supplementary_tables.xlsx-Supp_T9-Unnamed_1
Caption: Author disclosures
Genes (364): CCAR1, RBM5, ZNF585A, ZNF880, RANBP2, SOCS7, HLTF, TMEM220, MINPP1, SLC13A4, ZNF577, WRN, DLG1, GPBP1, ZNF737, ALG10, TMEM68, GNL3L, CASD1, ZNF485, PARP8, TENT2, ZNF132, ETS2, GOLGA4, TMX2, ABHD2, STAU2, ANGEL2, ARHGAP12, CCNB1IP1, ZNF548, ZNF432, SLC38A1, SF3B1, FBXL4, TRIP10, DCAF7, HDAC6, KDM1A, GTF2H1, TRPC1, SIRT1, TSHZ3, PTPRC, RYK, ZNF322, SLC25A16, CYTIP, GPAM, C4BPB, ZNF320, SMAD5, SEC23A, CREBRF, XRCC5, DNAJB4, THAP2, L3MBTL3, DIP2B, MED13, TXK, DICER1, OXNAD1, ENTR1, HAP1, MIA2, TYW3, TMED4, UBR1, STK38L, UFM1, SLAIN2, BRAP, ZNF763, ZNF486, ZNF24, NDC1, POTEI, ZNF30, TECPR1, PTTG2, RNASEL, ZNF606, ARFGAP3, PABPC1, MLH3, PARG, TNPO1, SLC16A10, PANK4, OR1I1, ATG12, RMP64, ORC4, SESN1, ATM, DHX15, TANK, NRG1, ZNF426, ZNF273, ODR4, ZNF506, ATP10B, ALPK2, EHBP1L1, UPF2, XPC, BBX, ZNF121, ZNF235, CPT1A, TNFSF4, NOM1, ANKRD34A, TAF6L, TWF1, PPWD1, USP8, BACE1, CEP350, TCAIM, ATF2, TLR5, PPA2, AVL9, UHRF2, ZC3H11A, ZNF28, TMEM65, NAA35, BCLAF1, TRABD2A, MBD1, TMEM154, TXNDC11, ZNF627, PEX1, WFDC1, ZNF430, LRCH1, ZNF790, TRIM65, CEPT1, TSR1, OR6Y1, VPS39, GPR37L1, GOLGA2, ZNF841, MAP3K7CL, STAT5A, TTC17, CSE1L, TMEM41B, APBB1, KLHL28, ZNF304, MBTPS2, EIF4A2, AMD1, SAMD8, ZNF350, UBE4A, XKRX, RSBN1L, OSBPL2, SIKE1, GADL1, MARK2, CEP85L, MIA3, GRAP2, MEPCE, ZNF141, EPC2, ZNF816, CTPS2, TJP1, ZNF528, GPRASP1, EIF4G1, CAMKMT, NIBAN1, BROX, HOMER1, ZNF160, SHOC2, CYP2R1, SP3, TOPORS, SRSF8, ZNF257, CCDC18, ZNF268, TSLIG2, AMN1, ZNF845, RLIG1, HELQ, VPS37B, ZNF765, DDX17, TMTC3, ZNF418, ZNF329, CSNK2A2, ZNF680, HSF2, IFT46, LIN52, CDA, SENP7, ALG8, CSNK2A1, FRRS1L, RBM27, CWF19L2, FAM20C, HLX, ACAA2, RESF1, SCFD2, FBLN2, EZH1, MEFV, ZNF254, TUBE1, RSRC2, FAN1, PWWP2A, BEND2, RBPJ, DEF6, TRMT11, ARHGAP5, PTEN, VPS37A, TPR, LEMD3, ZFP36L2, C22orf39, PTGR1, MALT1, FNTA, PCBP1, CLTC, PCF11, DNPH1, ZNF33A, NEK7, ZCCHC7, ZFAND1, ZBTB14, PMS1, RNF26, PEX13, RASA2, MFF, AP1AR, SMIM8, SASH1, HIF1A, ZMYM1, KRABD5, ZDHHC6, ATF6, ZNF382, CHD9, HIP1R, DOCK11, SNRK, HECTD1, COG8, NDUFV3, PPP2R5E, SNW1, RIF1, DENND4C, ITGA6, MPV17L, ZNF589, MAP2K4, GPR15, NGLY1, ZBTB41, NUP107, SETX, TEX10, CHPF, NACC1, DENND6A, RLIM, ENKUR, PPP2R2D, NR1D2, STAG2, PREP, MBTD1, CCND3, ACAP2, SMARCD2, KRIT1, CNOT7, PLCG1, KLF10, EPHX2, ZNF264, PGS1, OPA1, ZNF549, CEP290, TTF1, GIN1, KATNBL1, GGTA1, CCNG1, NOPCHAP1, CRLF3, PPIG, CEP120, MFAP3, TCP1, PIGU, FSTL1, NCK2, HSPD1, INTS10, ARHGAP1, PTPN14, ZNF649, ZNF91, ZNF283, PRXL2A, GLT8D1, EXOSC10, ZNF211, GATA3, ZBTB35, BTAF1, ATXN1, ZNF224, DDB1, IL6ST, ZNF233, SAMTOR, PTAR1, TRUB1, ZNF417, KAT8, SCYL3, OR1A1, PSME3, SYNJ2BP, CHP1, ZNF354B, ENPP6, ZNF829, RALA, BET1, ZBTB10, ARRDC3, PPP1R2

Column: rccm.202003-0510OC_rhodes_supplementary_tables.xlsx-Supp_T12-Sources_of_eQTL
Caption: Author disclosures
Genes (181): RYK, GGTA1, ZNF577, UBE4A, DNAJC21, DMAC2, SETX, TXK, CLTC, PCBP1, ZNF329, ENTR1, SIRT1, BACE1, ZNF30, TLR5, TANK, NAA35, ZFP36L2, PIGU, ZNF350, ARHGAP12, TMEM154, CCNB1IP1, SLC13A4, ARHGAP5, GGNBP2, MAP4, AP1AR, EZH1, DENND4C, DICER1, RMP64, ENKUR, TMEM68, NDUFB10, UBR1, HLX, SEC23A, ZNF211, INTS10, TMED4, CAMKMT, PPIG, ODR4, TECPR1, BBX, IL6ST, MEPCE, RASA2, ETS2, CASD1, MFAP3, ZNF132, NUP107, ARHGAP1, STK38L, DIP2B, ZNF141, TMEM65, KDM1A, NIBAN1, RIMKLB, VPS37B, LRCH1, ALG8, ZNF418, VPS39, ABHD2, ZCCHC7, CCAR1, RLIG1, CDA, ZNF528, ZNF304, PREP, NRG1, ZNF638, DDX47, UBE2D3, KLF10, PPP2R2D, MLH3, SAMTOR, TWF1, NR1D2, SNW1, TSHZ3, PPWD1, CEP85L, SASH1, EPHX2, PPA2, IFT46, ZNF160, GPBP1, ZNF548, MEFV, SLAIN2, BTAF1, PLCG1, PMS1, CCND3, ZDHHC6, HECTD1, HELQ, ZNF91, EXOSC10, GTF2H1, SESN1, AMD1, CSE1L, INPP5A, TRPC1, WRN, CPT1A, ACAP2, CHP1, XPC, ORC4, KRABD5, UFM1, ZNF589, CEP350, USP8, ATF6, ZFAND1, FBXL4, RBPJ, GIN1, PTGR1, CWF19L2, CCDC18, NEMF, SMAD5, PRKD3, NDUFV3, TSLIG2, ZNF273, GPAM, CSNK2A2, SLC38A1, TENT2, PARP8, NGLY1, DDX17, SLC25A16, ZNF680, PTTG2, UPF2, FNTA, LEMD3, AVL9, TMTC3, DLG1, HSF2, APBB1IP, TTC17, PEX1, RSRC2, OSBPL2, DCAF7, PANK4, TEX10, PRXL2A, SENP7, L3MBTL3, MFF, HLTF, RIF1, ANGEL2, CHD9, CRLF3, RC3H2, C4BPB, OPA1, GATA3, MINPP1, SF3B1, MALT1, RALA

Column: rccm.202003-0510OC_rhodes_supplementary_tables.xlsx-Supp_T12-Unnamed_6
Caption: Author disclosures
Genes (263): ORC4, SYNJ2BP, UBE4A, NDUFV3, PCF11, DLG1, GIN1, ZNF765, PLCG1, ZNF585A, CAMKMT, HECTD1, DNAJC2, PTTG2, AVL9, ZNF525, GGTA1, ZNF273, CWF19L2, NGLY1, TWF1, TEX10, PPIG, MFAP3, SESN1, CASD1, GGNBP2, C4BPB, ZNF224, VPS37A, GATA3, PTPRC, ACAA2, NAA35, OPA1, ZNF257, MFF, INPP5A, EPHX2, ZFAND1, SNW1, TTC17, GPBP1, ZNF329, PPWD1, PGS1, ZNF548, KLF10, MEPCE, VPS39, STAT5A, ZNF211, BET1, CCNB1IP1, UFM1, PRKD3, EZH1, RIMKLB, CREBRF, GTF2H1, UPF2, ZNF264, CHD9, ZNF91, UBR1, ZNF397, PCBP1, ARHGAP1, MED13, UBE2D3, KRABD5, TMEM154, CEP120, TSLIG2, TENT2, TYW3, ZCCHC7, DICER1, PPP2R2D, DEF6, CEPT1, LRCH1, CPT1A, PPP1R2, OSBPL2, DIP2B, AMD1, CSNK2A2, HSPD1, TSHZ3, ZNF141, ZDHHC6, SAMTOR, NRG1, CDA, TMTC3, TLR5, DDX17, CHP1, CNOT7, SEC23A, TXK, EXOSC10, TCP1, GPAM, SNRK, ZNF763, TANK, TRPC1, ZNF816, PARP8, SENP7, ARHGAP5, FNTA, NOM1, APBB1, ZNF432, ZNF680, ZMYM1, CEP290, ZNF304, KRIT1, ZNF24, FAN1, TMED4, ZFP36L2, KDM1A, DCAF7, FBXL4, ZNF606, CSE1L, USP8, ZNF485, TRIM65, ZNF160, ATXN1, ODR4, RSRC2, AMN1, ITGA6, CLTCL1, ZNF549, NUP107, BBX, XRCC5, ZNF417, ZNF589, ENTR1, COG8, ZNF28, AP1AR, RBPJ, ZNF268, SLAIN2, CLTC, TUBE1, SMARCD2, RYK, ZNF30, EIF4A2, TMEM65, TRABD2A, TMEM220, ZNF132, SCYL3, RC3H2, ZNF430, INTS10, NIBAN1, CCDC18, BTAF1, DMAC2L, MAP4, SMAD5, ANGEL2, VPS37B, PTGR1, CEP350, ATG12, ZNF790, L3MBTL3, HAP1, DDX47, ALG8, NEMF, RALA, MLH3, CCND3, TMEM68, TECPR1, OXNAD1, GLT8D1, SETX, ZNF418, TNFSF4, RNASEL, WRN, IFT46, SIRT1, NR1D2, MALT1, ZNF33A, LIN52, CRLF3, IL6ST, FBLN2, SLC25A16, ZNF841, XPC, ACAP2, CEP85L, SF3B1, BACE1, ENKUR, RBM5, RASA2, RLIG1, SCFD2, ZNF649, ARHGAP12, PANK4, RMP64, TPR, LEMD3, ZNF845, HELQ, ZBTB35, SLC38A1, MINPP1, HLTF, SASH1, ZNF350, ABHD2, SLC13A4, ATF6, CCAR1, PMS1, FSTL1, ZNF638, PRXL2A, ZNF528, ETS2, ARFGAP3, NDUFB10, STK38L, TXNDC11, TOPORS, ZNF737, ZNF577, MEFV, HSF2, ZNF587B, PIGU, ZNF354B, NCK2, ZNF121, HLX, PEX1, HIF1A, DENND4C, RIF1, PPA2, PREP

Column: rccm.202003-0510OC_rhodes_supplementary_tables.xlsx-Supp_T12-Westra_et_al_2015
Caption: Author disclosures
Genes (104): UBE4A, RSRC2, UPF2, KRABD5, CEP350, CCDC18, ZNF132, HSF2, NRG1, NOM1, VPS37A, LEMD3, SF3B1, ZNF160, SMAD5, SNRK, CDA, DEF6, TXK, XPC, SLC38A1, PPWD1, SMARCD2, ZNF417, ZDHHC6, DDX17, PTPRC, ZNF211, DICER1, GPBP1, DDX47, CHD9, ZNF224, TNFSF4, NCK2, ZNF329, ATG12, ZMYM1, ZNF397, PGS1, HLX, MLH3, CWF19L2, NDUFB10, KRIT1, SASH1, L3MBTL3, TRIM65, MFF, DIP2B, MEFV, ZFAND1, ZNF264, CCND3, PANK4, TLR5, OSBPL2, CPT1A, ENTR1, ZNF30, ZNF418, CRLF3, DMAC2L, TEX10, NUP107, CSE1L, SENP7, ARFGAP3, ATF6, FBLN2, CLTCL1, GTF2H1, RYK, ZNF121, MALT1, ZCCHC7, ZNF585A, TMED4, TPR, PPP2R2D, FSTL1, EPHX2, WRN, SNW1, TOPORS, ETS2, CCNB1IP1, ZNF525, SESN1, RBPJ, RNASEL, VPS37B, GGNBP2, KLF10, SCYL3, CEPT1, TENT2, TMEM220, BET1, TANK, DENND4C, PCF11, LIN52, TXNDC11

Column: rccm.202003-0510OC_rhodes_supplementary_tables.xlsx-Supp_T13-exposure
Caption: Author disclosures
Genes (215): GPBP1, MFF, INTS10, PPWD1, SENP7, BTAF1, RYK, FBLN2, ZNF417, SNW1, ZNF350, NDUFV3, RALA, CSE1L, DEF6, DDX17, DDX47, VPS37B, ZNF121, SEC23A, TRPC1, ZNF273, UBE4A, NR1D2, ZFAND1, CCNB1IP1, CSNK2A2, CASD1, ANGEL2, ZNF132, TPR, CCDC18, APBB1IP, ARHGAP5, PRXL2A, DMAC2L, ZNF680, TMTC3, BACE1, CDA, ZNF397, ZNF30, TTC17, ENKUR, PLCG1, PMS1, VPS39, CHD9, CLTC, NRG1, ZNF589, GATA3, MFAP3, ZNF91, LRCH1, DMAC2, ETS2, EXOSC10, ZNF418, DLG1, SMARCD2, ZNF224, CEP85L, GGNBP2, TOPORS, TWF1, TENT2, USP8, CWF19L2, UPF2, BBX, SLAIN2, WRN, RLIG1, HSF2, SNRK, TSLIG2, TRIM65, SIRT1, GGTA1, PTTG2, ZNF141, AVL9, ATG12, TMEM68, ODR4, NCK2, GIN1, ARHGAP12, ZNF548, ZCCHC7, CCAR1, PREP, TMEM154, NOM1, ZNF160, RNASEL, ATF6, MINPP1, ZNF528, HLTF, ACAP2, MEFV, CHP1, SASH1, CEP350, SF3B1, CCND3, SAMTOR, DICER1, XPC, FSTL1, ZNF264, MALT1, LEMD3, MEPCE, MAP4, NDUFB10, DCAF7, ZNF329, CEPT1, L3MBTL3, IFT46, CRLF3, ORC4, UBR1, GTF2H1, ZNF211, MLH3, BET1, HELQ, RMP64, NEMF, INPP5A, TXNDC11, RASA2, ZNF585A, ENTR1, CPT1A, PGS1, OSBPL2, TMEM220, TNFSF4, C4BPB, TEX10, TLR5, TMED4, LIN52, PIGU, VPS37A, AMD1, ARHGAP1, RIMKLB, ZNF525, GPAM, PTGR1, RSRC2, SCYL3, TSHZ3, PPP2R2D, ZNF304, UBE2D3, ZNF638, KLF10, NIBAN1, CAMKMT, UFM1, KRABD5, NAA35, ZDHHC6, SLC25A16, RC3H2, SMAD5, SESN1, ARFGAP3, FNTA, PANK4, TXK, FBXL4, KDM1A, PTPRC, ABHD2, ALG8, EPHX2, HECTD1, DNAJC21, TANK, PARP8, SLC38A1, TECPR1, SLC13A4, AP1AR, PPA2, DIP2B, ZNF577, SETX, OPA1, RIF1, STK38L, PCBP1, HLX, EZH1, DENND4C, NGLY1, PPIG, ZMYM1, IL6ST, PCF11, PRKD3, NUP107, TMEM65, ZFP36L2, RBPJ, PEX1, KRIT1

Column: rccm.202003-0510OC_rhodes_supplementary_tables.xlsx-Supp_T14-gene
Caption: Author disclosures
Genes (53): TPM4, MSANTD3, ICA1, ARHGEF18, LIMS1, BBLN, ADRA2A, RAB11A, CENPM, P2RY1, DNM3, DIPK1B, IGF2BP3, ITGB3, SERPINE2, GCSAML, VWF, PHGDH, MGLL, LGALSL, DGKI, TPM1, NDUFAF3, NFIB, EGR3, CAV2, IGFBP2, PDE5A, TDRP, MIDN, RTKN2, CSRP1, PDLIM1, PTGS2, L1TD1, CTTN, AKAP19, WASF3, ANKUB1, GP9, ZC3HAV1L, GET1, FOS, UBE2C, LYPD2, LRP12, SLC18A2, ACCSL, MEST, PRTFDC1, PF4, PCYOX1L, ZNF367
